Paper: PMC7579899
Gene lists read by software from the paper's tables and supplementary files (Rummagene). Names were converted to human gene symbols, whatever the organism studied; row order is not kept.

Column: 13148_2020_951_MOESM3_ESM.xlsx-S2-Unnamed_2
Caption: trait at P < 4.08 × 10–5 (0.05/1224) (n = 1412 participants) (Additional file **3**)  Additional file 3. In Additional file 3, we included supplementary Tables S2-S9. In Tables S2-S5, we show the results for the associations between cardio-metabolic traits with DNA methylation model 1 (Table S2) and model 2 (Table S3), and gene expression model 1 (Table S4) and model 2 (Table S5). In Table S6, we show all the three-way associations obtained in the discovery. In Table S7, we show the mediation results for all the three-way associations obtained in the discovery, and the results obtained in the replication. In Table S8, we show the CpGs, and in Table S9, we show the gene expression probes that were included in the current study as markers of interest
Genes (126): SLC43A3, KIAA0513, DMTN, UNC119B, MYO1G, PHF19, PGLYRP2, XYLT1, ANXA4, PLEKHG1, LRRN4CL, GALNT5, IL32, ASIC2, IGDCC3, KCP, SPN, PLD2, RHBG, CACNA2D4, ABR, IGLL1, GRK5, TBC1D5, MIDEAS, CCDC24, BANP, MTFR1L, PTDSS2, COASY, HK3, SEMA7A, E2F1, KCNQ1, PIM3, RXRA, GJC1, ABTB2, LRP5, USP22, DUSP6, FES, BMP4, SMIM3, TMCC1, RARA, MBNL2, CTTN, SLC43A2, ZC3H12A, H2BC11, TOLLIP, CAMKK1, MPI, KIAA1614, GP5, STK24, TNF, GNA12, INPP5D, AKT3, LHPP, VKORC1, DNASE1L2, ZBTB25, TDRD10, RAPGEF1, ANKRD11, LRRC43, IFFO2, BABAM2, F2RL3, SIT1, MAP1A, WBP1L, PDE6G, HK1, VPS37B, PTK7, RFX1, THADA, ZC3H3, ATXN2, CDKN1A, RIN3, CD82, ARHGEF12, FUT6, SGF29, SGCE, ITGAL, FKBP5, TNIP2, GAL3ST3, TAP1, EXT1, KSR1, SFRP5, LOXL1, ADARB1, CUX1, NFE2L3, KDM2B, AHRR, LYN, CNR2, ZC3H12D, RPS6KA1, SPIB, HPN, FNIP2, SIN3B, PLXNB1, MT2A, HIC1, PRSS23, SLC39A1, CAPZB, CDC42BPB, LRRC32, HNRNPF, PYROXD2, PACS2, WDR37, BCL2, ZBTB16

Column: 13148_2020_951_MOESM3_ESM.xlsx-S3-Unnamed_2
Genes (71): CNR2, IGDCC3, GNA12, MT2A, PDE6G, VKORC1, ZBTB25, E2F1, SLC43A3, PYROXD2, WBP1L, STK24, LRP5, TNIP2, SMIM3, MIDEAS, KDM2B, INPP5D, AHRR, HIC1, LOXL1, RXRA, BCL2, ADARB1, CDC42BPB, RIN3, LRRN4CL, FKBP5, SEMA7A, LRRC43, MPI, SPN, GP5, LRRC32, MTFR1L, THADA, SFRP5, IL32, TOLLIP, ZC3H3, BANP, MBNL2, H2BC11, PTDSS2, AKT3, FNIP2, ZBTB16, ANKRD11, CDKN1A, SGF29, PRSS23, PIM3, GALNT5, SGCE, IFFO2, KIAA1614, XYLT1, KCNQ1, CAPZB, EXT1, CTTN, USP22, CAMKK1, ITGAL, ANXA4, SIN3B, GRK5, VPS37B, F2RL3, MYO1G, BABAM2

Column: 13148_2020_951_MOESM3_ESM.xlsx-S4-Unnamed_2
Genes (35): C12orf57, KLRB1, PRF1, PLEKHB1, CD247, EFHD2, PEPD, LRRN3, GZMA, LEPROTL1, JAZF1, BIRC3, NCR3, PALLD, YPEL1, DARS1, IL2RB, TSPOAP1, RPS6, HMOX1, DDIT4, ICOS, OSBPL5, SHMT2, STOM, TTC38, ITM2C, PID1, CLDND1, ABI3, LDHB, INPP4B, OCIAD2, EPB41L3, CD3D

Column: 13148_2020_951_MOESM3_ESM.xlsx-S5-Unnamed_1
Genes (27): PID1, NCR3, RPS6, PRF1, DDIT4, DARS1, JAZF1, CD3D, LRRN3, STOM, SHMT2, EPB41L3, ITM2C, INPP4B, OCIAD2, BIRC3, KLRB1, CLDND1, GZMA, C12orf57, OSBPL5, HMOX1, LDHB, CD247, ICOS, EFHD2, LEPROTL1

Column: 13148_2020_951_MOESM3_ESM.xlsx-S8-Unnamed_2
Genes (1180): PDZD2, HDGF, ANXA13, GPR25, CEP135, PARD6G, CACNB2, LY6G5C, FOXP4, TP53I13, S100A5, BABAM2, FES, HMGA1, RIT1, CSNK1G2, TFPI2, ZNF608, AVPR1B, ACOT2, NR2F6, B4GALNT4, GPR15, SLC4A4, HNRNPL, SH2D4A, ZNF611, BIK, HNRNPUL1, NFATC2, PCDH9, VMP1, RNGTT, MS4A15, RPS6KA4, RPS6, MSI2, GNG11, RPS18, RALGDS, TNFRSF8, FLNB, IFT81, RUBCN, RORC, TECPR2, SAFB, NRARP, DLEU7, BCKDK, ANXA4, EVA1B, VWF, ADGRA2, ARHGAP20, NDE1, EVC2, SRRM3, ARHGEF12, ELK3, PARP1, DTX1, ZNF385D, TBCD, CCDC88C, CACNA1C, ETV6, CNTNAP2, RFXAP, ACSF2, RORA, NEK6, RAB11FIP1, PITPNM2, PLEKHF1, GTPBP2, TACC2, ITIH1, KRTAP5-8, CX3CR1, DCTN1, MYO1C, ABTB2, MCF2L, NCOR2, THADA, IL2RB, PRX, LSP1, UBASH3A, PRSS23, ATF4, LOXL3, CHD3, SEMA3B, C1QTNF3, TRMU, TCEA3, MOB3B, DPP9, MBTPS1, GIT1, H6PD, ST3GAL1, TBC1D9, LAT, STXBP2, TMCC1, TMEM51, KLC2, ISG15, GNG12, BCL11A, ELP6, ADORA2B, HAP1, LRIG1, BRCA2, CPA3, IL17RC, TBC1D2B, ARHGEF3, BCAN, PPP1R18, ODC1, SLC2A6, TEPSIN, FUT6, SYNGAP1, RXRA, SORBS1, NOTCH1, NFATC1, CLDN19, CYTIP, OPRM1, MRTO4, MACROD1, DUSP23, TAOK3, TNFRSF4, NME9, UXS1, METTL26, ARMC7, RPS3A, RXRB, BCO1, GSTO2, LMO1, ADD3, TRAF5, VEGFC, GJC1, CPAMD8, EMP1, TP73, PILRB, GLIS1, WBP1L, ANKS1A, EDARADD, CISH, FGF23, SIAH3, GTPBP1, DHTKD1, PTBP1, ANKRD16, GSE1, WNK1, DTHD1, MAPK13, TELO2, NDUFS5, PRF1, CBX7, DGKD, ANPEP, TIGIT, KLF6, USP22, MAN1A1, NPM1, ZC3H12D, HOPX, ADAMTS2, SLC24A3, SDHA, KLF13, ADAMTS10, TAP2, TBC1D5, FRMD4A, ADRA2A, HIVEP3, NAV2, THBS1, MYO1G, TTYH1, SLC38A10, CREG1, MAP1A, GDF11, PRRT1, PODNL1, FBXL16, CNN3, PSD, GAS7, MOB3A, AP1M1, FNBP1, MFSD2B, ACOT7, ATP10A, PEX10, ARID5B, IQCN, CPVL, SEMA4B, LYN, VPS52, ACSM3, PTGFRN, ESPN, ASCL2, PIK3R5, ADARB1, FKBP5, EPB41L3, APBA2, LOXL1, PLXNB1, DNASE1L2, ABTB3, ZMYND8, EXT1, ADGRL1, TRPS1, SERINC5, ACTB, UBE2D3, RPL13, ZNF20, SLC9B2, C19orf44, TLE3, CAND1, NKX2-6, TOR4A, HMX3, RASA3, AVP, MECOM, ACOX3, RPS6KA1, BSDC1, ADAP1, LINGO3, FCSK, RBPJ, PHTF2, RCAN3, CAPZA2, GALK1, RYBP, HNRNPF, XXYLT1, ENTPD4, ABI3, C5AR2, PPARGC1B, TOLLIP, ARHGDIA, DUSP4, UBE2G2, STX2, SDK1, PLD2, STXBP4, NPPA, LAMP1, ACVR1B, SLC1A5, ACTN1, DENND1A, TGFBR2, FOXI2, OR2B6, RNF44, PIM3, JADE1, WASF2, FAM171A2, FCN2, OR6X1, RGS10, ADAMTS14, SLC25A45, TAP1, MACROD2, SCOC, KDM2B, BIN1, PRKAG2, MDC1, DENND1C, AXIN1, EGLN1, PIK3IP1, TOGARAM2, KRT71, GALNS, F2RL1, ULK4, RARG, KMT5A, SIN3B, BCL2, RFX1, NMUR1, FAM110A, SLC37A4, EEIG1, ANKRD44, DMTN, NFKBIE, TACC1, IRX1, C10orf95, TNFSF14, TRIM11, CPNE3, C6orf132, ATF3, DPM2, NCAPH, CRTC1, TRAF4, PACS2, ALDOA, SPATA33, TRIL, NFE2, MFHAS1, EDN2, DNMT3A, GPR55, FBXL18, PAOX, NGF, SELENON, TYRO3, HPN, RNF39, PGAP3, PELI2, SFSWAP, CDC42BPB, SNX10, PRKAR1B, PPP1R15A, SRSF2, VPS37B, SMAP2, CCDC127, MGAT3, GPSM3, RNF145, PIK3CD, CNR2, SPSB1, CYSTM1, OSBPL5, ABR, DTNB, LST1, IGLL1, PLEKHG6, PFKFB3, KIAA1614, PXDN, KCNQ1, FYN, RHOBTB2, TBC1D16, EIF4G1, NEURL1B, SH2D7, P4HTM, PTK6, SOX13, LMO7, TCEA2, ASB2, PHC1, IMP3, B3GALNT1, POLQ, PPP1R13L, CBFA2T3, GPR68, HOXB3, SULT1C2, CDK6, FAM131A, CBX5, NT5C1A, ATP9A, ASNS, ELOA, RHOC, GALNT2, GPR39, WNT6, NCMAP, C4orf36, KRT8, ZDHHC14, PTGDR2, SMG6, F2RL3, AQP1, GATA3, AK1, POLRMT, CLIP3, ZEB2, ZNF747, CALHM2, TIE1, SYNJ2, ZMIZ1, RALB, KCNA3, SCYL1, BAG6, CLUL1, ELOVL6, DKK3, MTERF2, SLC19A1, RBM26, VWA7, SPIB, CRTAC1, MBNL2, WIPF2, CSNK1D, WDR5, NKX6-3, PGLYRP2, KIF5C, P2RX1, RBM47, MEOX1, NOTCH4, CDK20, ME3, H2BC11, TNIK, GBP5, MAS1L, TCP11, PLEC, AGO2, ITPK1, KCNJ8, TTLL1, SPN, ARSJ, CUTA, DNAJC6, HIPK2, STIM2, KCNJ11, WT1, GPR162, SCD, ITGB2, NWD2, CAPN8, SIK3, TRPC4AP, FOXD2, PMEPA1, CERS4, MTURN, KIF13B, EFNA5, SGF29, MTFR1L, NOMO3, ADO, FBXO5, TMEM114, IGF2BP3, TLL2, GALNT16, AKT3, PLEKHO2, ZNF354B, PTDSS2, APBA3, SPATA31H1, STXBP5, MBLAC1, RFX7, ZBTB17, AK8, TSHR, SKI, DNM3, GPX1, UBXN11, PUSL1, DYNC2I1, UNC45A, PTGDR, FOXJ3, NTF3, NFE2L2, NTHL1, SFRP5, BAIAP2, PTGER2, BMF, UBE2C, CSF2RB, PYROXD1, CACNA1D, GAL3ST3, ALPP, QTMAN, HOXA4, BAHCC1, GRK5, PPTC7, TNFRSF1B, PCGF3, PIPOX, CTTN, STAC2, KCP, TRIM69, PXMP4, SPTLC2, TIAM2, SELENOT, PYCARD, FAM222B, SLC24A4, ATP11A, HSD17B14, EBF3, ZP1, SLC6A11, CD300A, TMPRSS6, ZC3H11A, GP6, MVP, ZNF267, SLC5A4, GNPDA1, REEP4, RUSF1, ZBTB7B, FSIP1, PKM, ARAP1, SSH1, LRRC43, IRF5, SPATA31C1, SLC29A1, KAT6A, IGSF9B, PIP4K2A, SNED1, PLAT, WNT8B, SUSD4, PSMA7, ZAP70, HPS4, TPI1, ELOVL2, CD82, RCAN1, FAAP20, RHBG, TRIM14, IFITM1, CNOT12, OCLN, JMJD8, ITPKB, SLC45A3, CAMTA1, LARP4B, CACNA2D4, ASIC2, NDUFA11, DIABLO, CBFB, CHRNA5, HSD17B8, EDC3, ARHGEF25, TP63, CARS2, RNF4, CROCC, IL4R, IGDCC3, SHLD1, ANKLE1, UPF1, TRIO, SPECC1, ABCC4, ALPI, CAPZB, ARID1A, NR1H3, ZBTB25, MAP2K5, REST, RHCE, RELL1, FBRSL1, GGA2, MAG, RGS3, VARS1, ACAP3, SNAPC2, CYTH4, KLF2, RPL28, SRRT, JADE2, NAT8, WLS, B4GALT1, PTPRN2, REM2, IL32, ARHGAP29, VPS25, RPTOR, S100A4, PPP1CB, PCBP1, XKR6, IL7, TPST1, DOK2, COLEC12, FGF2, STK24, LZTS2, FECH, HLA-E, HDAC4, AKAP13, PLXND1, ABHD16A, GADD45GIP1, BMP4, OXA1L, PRR29, HOXA7, ADHFE1, HADH, SETD1B, SLC43A2, LIMS1, CAMKK1, TERT, GRN, AKAP8L, HOXB2, TBC1D14, HPSE2, MAPK7, RHOG, MINK1, SPG11, NRDC, TRAF2, PRR15, ST7, VWCE, MAP3K14, SEMA7A, SUSD6, ROR1, ANK1, WIZ, SHFL, PPBP, RECQL5, PHF19, AQP12B, IGF2BP1, PPP2R5C, SORL1, TRAF7, SHC1, NFKBIA, SOX18, SNX15, CLSTN1, OR6C4, LIMD2, CUX1, CRYL1, POMT1, MANF, CRACR2A, ADH1C, TEKTL1, MEGF6, CAVIN1, CFAP46, DGKA, PATL2, IQSEC1, TNN, EFEMP2, SLC20A1, KLHDC8B, CD59, INPP5E, LRP5, SCIMP, ST6GAL2, ATXN2, RARA, KIF7, PCIF1, CRYGN, RAPGEF1, ZFAND2B, ECE1, IFFO2, FAM181B, BNIP2, LRRC47, ZC3H3, SLCO3A1, NCF4, PHF20, TPM4, CDKAL1, MAD1L1, GPR62, ADCY9, SLC9A3, SEL1L3, PDLIM7, RPL35, KLHL6, RHBDD2, DNTT, ADK, FNIP2, MRO, POP4, FGR, TNF, SLC11A2, TSEN34, KLHDC4, NRROS, MYO7B, FBLN7, UNC119, CSF2, BANP, RAD52, JCAD, LGR6, KCNAB3, RAB34, INPP5D, SLC1A4, HOXB4, TRIM71, CD247, GRIK3, HLA-DMA, ZNF19, CSRNP1, DPF1, IFT172, PRICKLE2, INPP5K, LDLRAD3, PYROXD2, SMAD6, ZFHX3, SRSF10, KSR1, ARHGEF26, SSRP1, RBM8A, UBE2E1, UBE2Z, PABPC4, DOK4, MYH10, UBTD2, PLCL2, TNRC18, ACOX2, MPC2, ITPR1, TNIP2, MPI, SGCE, TNXB, USP7, LRRC32, RALA, LPCAT1, POLK, DUS2, TEX19, NADSYN1, CELF1, LIME1, PRKCH, ABCC1, LMF1, RAB7A, RBM20, MIB2, EXOC2, EZR, PITPNM1, FCHO1, TDRD10, SOCS3, RPAP3, MTSS1, DUS1L, DENND4A, HIF3A, KLF16, DUSP2, ITGAL, TM4SF5, DUOX1, PCF11, XYLT1, JAML, SYNGR1, ATOH8, RPS5, TM4SF19, ECEL1, MXD3, BHLHE40, CENATAC, HIC1, TMEM33, WDR91, ZNF808, IL16, AGAP1, PAX5, PRAG1, ADTRP, SGIP1, PEAK1, TTLL9, KIF1C, DBP, NFE2L3, TXNRD1, PITHD1, FAM171A1, PNMA1, JAG2, MYLK3, BCL7A, FCRLB, ATP8A2, ARHGAP21, NCAM1, MRPL55, MYOM1, PARN, JARID2, SH2D3C, SLFN12L, CD2BP2, PANK4, CREM, PRKG2, TNPO1, ZFPM1, CCDC88B, ZNF710, AHRR, DLG5, ZNF362, KIF3C, ACSF3, PRRT3, TANC1, ZNF581, BTBD19, ZC3H12A, CARD11, EGLN2, SLCO4A1, THRA, GMDS, SUMF2, MAPKBP1, SYT2, SH2B2, TRAF3, SRGAP3, EOMES, ZNF689, PDE3A, IRF2BP1, PTPRJ, TREX1, KIAA0513, ARL4C, SLC4A8, MSMP, BLOC1S3, NWD1, CHCHD4, ACACA, KMT2A, BASP1, COASY, NFKBIL1, ARF1, COMMD7, UNC119B, KRT1, CDYL, EFCC1, SYDE1, POU3F1, SBNO2, OSBPL6, PSMB8, CNP, CCDC24, NTAN1, KCNN4, TPK1, SEPTIN9, GATD3, PTMS, DBX2, TPM1, PCCA, SMOC2, CLASP1, PLD6, MED12L, ITGB5, PRKCZ, NALCN, RBP7, ARVCF, STAT4, CELSR1, SLC52A3, TRIM65, ZNF485, DUSP6, RUNX3, APH1B, RRS1, KLF11, TRIP6, HMHB1, NTPCR, HK1, RNF216, CDKN1A, CCDC71, LATS2, PARD3, DDHD1, ARL3, WWOX, GP5, MT2A, ACSBG1, ETS2, NOS1AP, VKORC1, IL3, SLC50A1, SMIM3, SFXN3, CYP1A1, RARRES2, CCL2, APOBEC3A, LSM4, SLC2A1, INTS1, SEMA4A, MPRIP, MYOM2, CRTC2, TMEM205, CD38, COLEC11, PANK2, BATF2, CPNE5, KLHDC7B, WDR18, WDR37, SEZ6, PLXNA2, PDE6G, EFNA1, KCNIP3, F2, ACHE, IFT122, HK3, LRRC8D, PRDM10, GALNT5, CHRM2, LTB4R, TTC22, CHLSN, TAF10, CA5A, KRTAP5-10, CORO2B, TLCD1, ARID3A, SIK2, PLAGL1, LTA, TWF2, MLXIP, DHRS3, PRDM15, XPO6, PTK7, RELT, SYNDIG1, PTK2B, PRDM16, MAN1C1, CCDC80, NEURL3, TNK2, CSRP1, CCDC92, CDC7, GNA12, ZBTB4, RIN3, ARHGAP26, TLCD5, PRTG, ASAP1, ZFYVE21, STOML2, PSTPIP2, PEBP4, TAF1B, PLEKHG1, BST2, MCC, SMAD3, STON2, CYP26B1, MIDEAS, COL22A1, PAFAH1B1, ARRB1, CXCR5, LHPP, NFIC, TAFA5, RAP1GAP2, CAPN3, CLU, SETD3, POP7, LRRN4CL, LAPTM4A, EVC, MYH9, ZBTB46, PPP1R9B, HUS1, CLDN10, HTT, NSD1, IFITM3, KAZALD1, NADK, SFI1, SORCS2, PAK4, COL25A1, TSPAN4, ZNF668, C3orf18, DHX33, MTRFR, HS6ST1, RASSF5, ZBTB16, GNG7, CCDC33, APOL3, BSN, CNTNAP1, ITGA2B, FURIN, FLRT2, SLC25A23, ERG, PIP5K1C, SIT1, RHD, FHOD3, FBLN2, SLC43A3, PLEKHA6, NREP, FKBP1A, FGF18, PITPNA, ALAS1, MYO5C, NSMF, SHANK1, DDIT4, GRM2, ZIC2, GFI1, PATZ1, LMNA, TBC1D10A, HNRNPA2B1, NRG2, RBMS1, CLN5, ZNRF1, SLC40A1, RET, PLAU, RHBDL3, PODN, RERE, PITPNC1, CC2D2A, ANKRD11, CHADL, GAK, CSF3R, E2F1, CLDND1, SLC39A1

Column: 13148_2020_951_MOESM3_ESM.xlsx-S9-Unnamed_2
Genes (386): FAM241B, PDGFD, SLC1A7, LILRB3, DSC2, ACAP1, GZMB, VPS33B, SIRPG, PBX3, FES, P2RY12, TRIM47, ABCB1, CLEC10A, CYBRD1, MTSS1, CA1, CBS, FCRL3, TSPOAP1, TSPAN33, RPS6, LPAR5, ENDOD1, EIF3G, NDUFA5, MIF, LHFPL2, EFHD2, CCNI, FCRL6, SLC20A1, JAZF1, TCF7L2, C12orf57, TSHZ2, RPL35, C19orf53, LYPD2, CRKL, PF4V1, PARM1, CD5, IL32, NDUFA12, TSPAN5, NKG7, CTSW, STOML2, TSPYL1, ENO1, PLVAP, USP5, LDHB, PTGDS, SCRN1, KLRC1, CXCR5, EFNA3, RBPMS2, MAPRE2, ADAP2, DUSP5, NPC1, TREML1, IL2RB, SLC25A39, DUSP1, IGFBP4, ODAD4, KLRB1, CCL5, TLN1, RABEP1, APOBEC3G, AKR1C3, ASCC2, TSPAN9, TOP1MT, GFI1, NOSIP, FASLG, LTB, CLEC4F, ESAM, PIM2, HDDC3, SUSD3, GZMA, ST3GAL5, RPS13, SLC25A23, FBL, TNS1, WIPI1, CCR7, FEZ1, BAG3, PLEKHB1, PRR11, CEP68, IGF2BP3, NFIX, SPON2, MAL, TBC1D8, ID2, INPP4B, NCR3, PLAC8, PGS1, TMEM14B, TENT5C, CST3, RFTN1, SETBP1, EIF3L, RPL15, PLAGL2, CLDND1, EPHA4, RALA, CD27, TTC38, BIRC3, GPR55, ITM2C, SLC25A37, TPM1, GTF3C1, CISH, CCR4, YPEL1, HLA-DPA1, PIK3IP1, CFAP161, GMPR, OCIAD2, SELENBP1, WDR6, EPB42, STAB1, GLRX5, FAAH2, MTMR12, NRGN, MICOS13, CHMP7, KRT72, DPH5, CA2, MGST1, TMOD1, ADORA3, SLAMF7, TRABD, SNCA, CLEC1B, MYOM2, GZMH, TGFBR3, PRF1, CLPP, AP3M2, STOM, ENPP4, EEIG1, PDE3B, PIM1, AXIN2, PROS1, GP9, LEPROTL1, CKB, FGFBP2, PYHIN1, ZBTB39, MRPS26, ARHGEF12, PI16, RCAN3, ADAM23, NELL2, CD40LG, SH2D1B, BNC2, SERPINB2, ADSL, MAFB, NDUFS8, SLC4A1, TPST2, DGKA, GPR137B, SELP, GUCY1A1, LEF1, JCHAIN, F13A1, GSK3B, EIF1, HINT1, CLIC3, NMUR1, OSBPL5, P2RY6, FUCA1, POLE4, GARRE1, ITGA2B, TARP, RPL28, MYC, SHMT2, RAB34, CD96, CD160, SUCLG2, PRSS23, CD6, RHOC, ADRB2, ITK, TCEA3, DARS1, PLA2G7, BIN1, MPL, ARK2C, SLC44A1, HAVCR2, BATF3, DPM2, SPRED1, CDKN1C, CMTM5, PLEK2, C9orf78, ILF2, ADIPOR1, PHB2, SYTL4, CABP5, PLAAT4, EIF4G3, RGL1, SPTAN1, SIT1, SFXN1, DAB2, ANG, UBXN1, TTC39C, SPARC, TRIM58, SESN1, FCRLB, PRPS1, HMOX1, SLC27A3, ITGB3, IL7R, ID3, PID1, FBXO7, COCH, EIF3K, CDC25B, LYN, FPR3, KLRD1, CTNNAL1, SEC14L1, LPXN, MRPS24, LRRN3, ASCL2, PEPD, IMPDH2, PTGDR, GK5, SLAMF1, KCNMB1, NAP1L4, ALDH2, S1PR5, NCR1, CD247, VCL, EIF4EBP2, PASK, CD244, SSR4, ARRB1, NINJ2, TUBB1, CYP1B1, HKDC1, EPB41L3, PRKCA, CAVIN2, NCOA4, TMEM116, MMRN1, PBX4, NDUFS5, TMEM123, POLR2H, SLC1A5, CX3CR1, LPCAT1, KLHL3, NSMCE1, EOMES, MRPS15, CLDND2, ADGRG5, TFPI, GPR15, MCOLN2, LRATD2, IGFBP7, SELENOM, NAXE, CD3D, DDIT4, FKBP5, CHD9, MAPKAPK3, MKRN1, SH3BGRL2, ALAS2, SERPINE2, TNFSF4, TNFRSF17, GPR160, ENO2, GZMM, GNLY, RPL22, RHOBTB3, ACRBP, PGRMC1, VCAN, PSMB10, SLC31A1, ADD1, ALDH5A1, PDZD4, OXA1L, ALDH1A1, ABI3, RSL1D1, CD28, OVGP1, BCL9, EIF2AK1, WBP2, PPBP, HABP4, GORASP1, WARS1, LGALS1, IRAK2, PALLD, SAMD3, UBB, MORC2, GNGT2, GBP4, SASH1, ASGR2, IKBKE, KLRF1, HAPLN3, ICOS, TNFRSF13B, BLK, SOX13, GNPTAB, RPL18, CD3E, FGL2, CD38, CYP4F22

Column: 13148_2020_Article_951.nxml--Gene_ID
Caption: Furthermore, out of the 200 smoking-related gene expression probes **3**  Gene expression probes associated with cardio-metabolic traitsP valueOCIAD2EFHD2CD3DKLRB1GZMARPS6C12orf57BIRC3DARSICOSINPP4BITM2CCLDND1STOMPID1LRRN3DDIT4CD247EPB41L3
Genes (20): KLRB1, DARS1, CD3D, STOM, BIRC3, DDIT4, LRRN3, CD247, PID1, EPB41L3, ITM2C, C12orf57, OCA2, INPP4B, RPS6, EFHD2, CLDND1, ICOS, OCIAD2, GZMA
